Paper: PMC12596343
Source: Rummagene, which extracts columns of genes from supplementary tables. Genes are given as human symbols even where the study used another organism, and not in the table's order.

Column: 10753_2025_Article_2238.nxml--Gene_symbol
Genes (10): PCDHGA11, PCDHGA5, PCDHGB1, PCDHGA4, PCDHGC5, PCDHGA10, PCDHGA6, PCDHGA9, PCDHGC4, PCDHGA7

Column: 10753_2025_Article_2238.nxml-Table_1-Gene_symbol
Genes (53): CASP8, NFKB1, TRAF2, CCL5, TNFAIP2, IKBKG, PSIP1, BIRC2, STX11, MAP3K1, REL, TBK1, TNFRSF10A, JUN, STAT1, CXCL3, NOD1, IFNA1, CASP1, EGFR, MYD88, BCL2A1, IRF1, TRADD, TIMP1, NFKB2, EGR1, BIRC3, CCL20, NFKBIE, RELB, CXCL8, TRAF6, LTBR, CXCL2, TLR4, IL1R1, TNF, ATF1, CCL2, MALT1, IRAK1, ICAM1, TNFSF10, CD83, BCL2L1, IRAK2, CHUK, TIFA, TLR3, AKT1, IL1A, ELK1

Column: 10753_2025_2238_MOESM1_ESM.xlsx-Sheet1-Supplementary_table_1_Regulation_of_NFkB_signaling_by
Genes (84): BCL3, TNFRSF1A, TNFSF10, LTBR, CSF2, JUN, IKBKB, IRAK1, CD83, STAT1, TICAM1, BCL2L1, AKT1, TLR9, PSIP1, ATF1, IKBKG, TLR1, FADD, CD40, ICAM1, FASLG, RHOA, IFNA1, TNF, CCL5, CASP8, REL, NFKBIA, ELK1, TLR4, TLR3, TRADD, TNFRSF10A, EGR1, CASP1, LTA, TLR2, EGFR, CARD11, NFKBIE, IL1B, AGT, BIRC3, TBK1, RELB, CSF3, TIFA, MAP3K1, CCL20, FOS, TIMP1, TNFAIP3, MYD88, BIRC2, TRAF3, TNFAIP2, BCL2A1, CXCL3, CCL2, IRF1, IFNG, NFKB1, IL1R1, CFLAR, CXCL8, IL10, MALT1, CSF1, TLR6, NOD1, HMOX1, TNFRSF10B, RELA, CXCL2, TRAF6, STX11, NFKB2, IL1A, IRAK2, RIPK1, TRAF2, RAF1, CHUK
